Source: Rummagene, which extracts columns of genes from supplementary tables. Genes are given as human symbols even where the study used another organism, and not in the table's order.

Genes (5): ITSN1, ITGB6, CPNE4, NPPB, EML5
Column: IWJ-20-1088.nxml--Unnamed_0
Caption: in some of the exudate samples on PWD 6, they were qualitatively analysed (Table **2**)  Detection frequencies of the five candidate markers in the rat wound exudatesNPPBproteinITGB6CPNE4EML5ITSN1

Paper: PMC10031246
